Source: Rummagene, which extracts columns of genes from supplementary tables. Genes are given as human symbols even where the study used another organism, and not in the table's order.

Genes (5): ACTB CAT DGAT1 FASN SOD1
Column: nutrients-17-01249.nxml-Table_1-Gene

Paper: PMC11990314
